Paper: PMC3901342 (part 1 of 3)
Source: Rummagene, which extracts columns of genes from supplementary tables. Genes are given as human symbols even where the study used another organism, and not in the table's order.

Column: 1471-2164-15-47-S2.xls-Table_D-Unnamed_3
Caption: A total of 366 unique miRNA genes comprising 174 known pre-miRNAs and 19**2**  Additional file 2Table A. The known miRNAs in backfat in castrated male pig. Table B. The known miRNAs in backfat in intact male pig. Table C. The novel miRNAs conserved with ortholog of known mammalian miRNAs in castrated male pigs (F3); Table D. The candidate novel pig-specific miRNAs in backfat in castrated male pigs; Table E: The novel miRNAs conserved with ortholog of known mammalian miRNAs in intact male pigs (F4); Table F. The candidate novel pig-specific miRNAs in backfat in intact male pigs  Click here for file
Genes (37): ZNF496, ARGLU1, NRBF2, FRMD4B, TTYH1, UROS, TECTB, CHAC1, AFAP1, NNT, ACSS2, HS1BP3, GNL3L, SGMS2, HYAL3, CFTR, KCTD20, ABLIM3, ARAP1, ZDHHC7, INPPL1, F13A1, NUCLEOLIN, KCNQ4, THOP1, MORC2, NRDC, MICAL2, LDB3, RPS6KA5, RANBP17, FADS2, POLR3GL, GSK3B, ZMIZ1, RIC8A, SIL1

Column: 1471-2164-15-47-S2.xls-Table_F-Unnamed_3
Genes (52): EPOR, MAGI3, ALDH16A1, FUBP3, CD63, NUCLEOLIN, ACO2, NPM3, LRP1, DHX34, TTC21A, IMPDH2, SDC3, ARHGAP25, ALDH3A1, TCN2, RELA, FRMD4B, AGL, UROS, NNT, FRMD4A, KAT5, ZMIZ1, NDEL1, OGFOD2, MICAL2, LOXL4, PLIN1, SIL1, DPYD, F13A1, PDZD2, GRK5, RPS6KA5, KCNK13, PDE10A, NRDC, PTPRN, GNL3L, FGF5, RCSD1, ZDHHC7, ZEB1, CAB39, RHBDF1, TECTB, FADS2, NELFE, KCTD20, GSK3B, ATXN10

Column: 1471-2164-15-47-S7.xls-miR-21-Target_gene
Caption: pathways, as shown by DAVID KEGG analysis, are shown in Additional files 6 and **7**  Additional file 7The predicted target genes of 16 down-regulated microRNAs in the castrated male pigs compared to intact ones  Click here for file
Genes (207): DNAJC16, ASPN, ATPAF1, PTGR3, ARHGAP24, KLHL42, SCML2, SRL, LRP6, COL4A1, SPRY1, STAG2, MSX1, NFAT5, PCBP1, VCL, MSH2, RAB22A, MRPL49, BRWD1, TIMP3, STK38L, IL12A, TGFBI, PIKFYVE, FGF1, PI15, SNTB2, TENT5A, NR2C2, PRKCE, AP3M1, FASLG, HNRNPU, KBTBD6, UBE2D3, LRRC57, GLYR1, POM121C, ZFP36L2, GTPBP1, GATAD2B, RAB6A, SOX2, MAP2K3, ASF1A, BNC2, WNK3, CCL1, ZCCHC3, CHD7, SLC10A7, BCL7A, BTG2, RP2, MAP3K1, LANCL1, SPRY2, PLAG1, RGS7BP, ACVR2A, PDCD4, RPS6KA3, PHF14, THBD, RBPJ, JAG1, FBXO11, SCRN1, MTMR12, PPARA, BMP3, FAM13A, MPRIP, YAP1, KLF12, CCDC34, MICALL1, PAIP2B, PITX2, TNS1, TENM4, TNPO1, TMEM260, BMPR2, GXYLT1, DUSP8, PURB, SPART, LCOR, MSL1, ACVR1C, JPH1, SLC30A10, ADGRG2, PAN3, POM121, CHIC1, TNKS, KLF5, MBNL1, RECK, YOD1, SRSF3, PIK3R1, TET1, SLC8A3, TGFBR2, CD69, ITGB8, PANK3, SOX7, AGO4, DNAJA2, SNX29, MATN2, RASGRP1, CRYBG2, SC5D, NFIB, DCUN1D3, ZNF704, CPEB3, ABCD2, CASKIN1, ELF2, TBX2, PELI1, EIF4EBP2, LIFR, EHD1, EPHA4, KLF3, LMBR1, SOCS6, CCL22, BEST3, RBMS3, BAHD1, PBRM1, PLEKHA1, BCL2, CDC25A, OSR1, GLIS2, CCL20, AP1AR, CDK6, LEMD3, CBX4, SLC35F6, RMND5A, KRIT1, GRAMD2B, STK40, CCR7, TNRC6B, PCSK6, TAGAP, TRIM33, PRP4K, SMAD7, FCHO2, SMARCD1, ZBTB47, MINDY2, PPP3CA, SATB1, BTK, CREBL2, PTCH1, XKR8, NBEA, ZNF217, TRMT5, RFFL, ARHGEF12, UQCRB, GID4, ZNF367, RHOB, BOLL, WWP1, TIAM1, ZYG11B, NTF3, KDM7A, SOX5, GABRB2, ALX1, EGR3, CHL1, PPP1R3B, FAM107B, BCL11B, BCL11A, RAB11A, THRB, CNTFR, OLR1, PAG1, PDZD2, KCNA1, SKI, MEIS1, PCBP2, TRAPPC8

Column: 1471-2164-15-47-S7.xls-miR-7134-Target_gene
Genes (5): PRICKLE2, MARK4, ZNF580, ZNF385A, PPP1R16B

Column: 1471-2164-15-47-S7.xls-miR-100-Target_gene
Genes (9): MTOR, SMARCA5, FKBP5, EPDR1, BMPR2, TRIB2, ZZEF1, HS3ST2, AGO2

Column: 1471-2164-15-47-S7.xls-miR-181a-2-Target_gene
Genes (876): RAB3IP, GID4, SCD, LRRC32, QSER1, CBLB, TMCC1, EIF4A2, ATM, SLC24A3, TMEM47, C2orf69, PKNOX1, SRGAP2, CDC42BPA, IPO8, FOXP1, ITSN1, TBPL1, PCDHA13, IQGAP2, ADO, SLC19A2, INO80, SOX6, GMFB, MYO1E, CDH13, RAN, PLAU, BIRC6, POLA1, PLAG1, YTHDC1, UNC5A, HMBS, ST8SIA4, ACVR2B, EPB41, NBEA, RNMT, RABGEF1, STC2, SMAD2, ABI3BP, MMP14, CCNG1, BMP3, ADAMTS18, PIAS3, HEXIM1, TAF9B, EGR1, NOVA1, EDAR, NUFIP2, CD163, ETNK1, SHOC2, RBBP7, TPD52L3, CDC27, SEMA4C, TRRAP, NMNAT2, PSMF1, TANC2, PPFIA1, ZNF83, AHNAK, RUBCN, RNF34, PPP2R3A, KPNA1, IGSF11, FAM3C, BLOC1S6, RP2, TGIF2, CA5B, CUL5, ACER3, DPYSL2, TENT5C, KCMF1, MAP3K3, SAMD12, OGT, RBM26, IL1A, TM9SF4, PCDHAC1, PACS2, APLP2, PHF2, ENAH, ARID2, NOL8, NPEPPS, HLF, PRICKLE2, BCL2L11, NAA50, TBL1XR1, FAM222B, TXNDC12, AAK1, KIAA1549, CNR1, KCNH8, ITGA6, MYH10, RAB8B, GLS, GAPVD1, HS2ST1, LYPLA2, PRKCE, CBX7, IGDCC3, LPCAT1, ZFP82, ATP8B2, KLF15, MNX1, MTF1, ADARB1, CNKSR3, PCDHA5, ZCCHC14, CDON, OTUD4, KATNBL1, CCDC117, GRB10, SMAD7, CTIF, ECT2L, JARID2, MSL2, PCDHA11, IPPK, ERF, SHE, CD2AP, ZIC3, ASTN1, GCNT2, TBC1D2B, CALCR, CNOT2, RABGAP1, TMEM242, BACH2, EED, AGPAT1, YWHAB, CHIC1, PDCD4, SCHIP1, CDH23, ARNT2, ADAM11, ANK1, HOXC8, RNF182, C2CD5, SLC12A5, GDI1, TSC22D2, LYRM1, BICDL1, BRD1, NSD2, SEC24C, BCLAF1, PRIMA1, MFAP3L, MADD, GRK2, NLN, ETV6, TBC1D4, KREMEN1, GPD1L, SPIRE1, KLF3, SEMA3B, PAX9, PTBP3, CBFA2T2, CPD, TRIM71, PHACTR2, CNTNAP2, PAWR, CEP350, ANKRD52, PAM, ZIC2, CPEB4, DNAJB1, HYOU1, SLC25A37, EPB41L3, CALR, NEO1, ATP2B3, PGAP1, RTKN2, TENT4B, NKAIN2, NSG1, CD69, EXOSC3, TMEM71, RNF169, ZNF654, ST8SIA3, NR4A3, BAZ2B, MAGOHB, MTMR9, PUM1, PHLDA1, PPP1R2, ATP8A1, SLF2, CEBPA, TGFBRAP1, PLCXD3, MBOAT1, ATMIN, RAPGEF2, PHACTR4, CTDSPL, NEGR1, ARF3, ADGRB3, ZNF200, RASSF2, MBNL2, GRIK2, TOM1L1, ZNF449, MEST, PPP2R5E, ZDHHC7, RECK, SF1, TARDBP, AFF1, RALBP1, KLHL42, EPC2, G3BP2, ACSL1, MYBL1, WSB1, COQ2, PCDHA12, SNN, NAB1, CNTN4, FAM216B, GLI2, USP9Y, LRP4, ONECUT2, PEAK1, YLPM1, B4GALT1, PCGF2, XIAP, MARCKS, PDE5A, MTMR7, NUDT12, ELAVL2, PIP4K2B, ACAN, HOXA1, USP6NL, MAPT, HS6ST1, SAMTOR, ZNF800, PLEK, OSBPL8, CLIP1, PDAP1, KLHL5, PBX3, GALNT16, PPM1B, SMCO4, ACAP2, CCNK, DCLK1, KRAS, FRS2, LARP4, MTURN, TRANK1, BTBD3, PDGFRA, CSNK1G3, EPN2, NAA15, RAB11FIP2, PSAP, CBX4, HEY2, ZBTB4, TOX, WSCD2, KMT2C, MTMR12, TMEM237, VANGL1, PIK3R3, CEP135, LUZP1, ZNF664, HECA, KIF3B, SOWAHA, CHD9, SGTB, TMF1, MYCBP2, LRBA, SIPA1L2, GOT2, ATP2B2, BAZ2A, MGA, CARM1, LPGAT1, ZC3H6, MAMDC2, CDK8, EN2, MIER3, MCL1, DMTN, DERL1, ING5, RPS6KC1, SUDS3, PCDHA2, DPY19L2, FIGNL2, STIM2, KITLG, QKI, SERPINE1, PARM1, ZBTB34, PLCL2, ZNF563, LMO3, SPECC1L, ARSJ, CARD11, RNF2, ATP11A, SRPK2, LCLAT1, GRM1, XYLT1, ARL5A, GRM7, ARHGEF3, USF3, PTPRE, SIX2, SLC9A6, PHF20L1, AGO4, FNDC3A, HOXA11, RORB, LMX1A, TMEM131, CECR2, ZNF618, ZNF655, GPD2, PCDHA7, DNAJC13, UBL3, DCN, LEMD3, TRIM3, MAP1A, MINK1, PPIP5K2, PCDHAC2, PRKG1, GOLGA1, AFTPH, CRIM1, FBXO41, KLHL3, E2F5, COL16A1, CPSF6, NFAT5, ZIC4, TMEM127, TMEM9B, MINAR1, ZNF286A, NRP1, ATP11C, BEND3, GSE1, LMTK2, NLK, PROSER1, MTF2, JADE2, ILF3, MECP2, VAX1, RGMA, GCC2, DMXL2, IRS2, USP33, NOL4, BMPR2, AP1G1, DYRK2, CD4, CALM1, PTGR3, RLF, SSX2IP, ZFAND5, SRGAP1, PPP1R3B, CLVS1, AP1AR, TNP1, PAFAH1B1, HSP90B1, LIMCH1, MAP4K4, NMT2, MOB3B, TMEM132B, PLEKHJ1, RASSF1, CAPRIN2, TNS1, SEMA3C, ZNF562, TMEM165, ATXN3, CDYL, C6orf62, GLCCI1, TEAD1, DCBLD2, TM9SF3, AGFG1, APOO, ADAMTS19, ADM, KPNA4, CCDC6, ERLIN2, CHD7, ARF6, METAP2, CCNL2, PDPK1, PPP1CB, ATP1B1, MAPK1, TMEM196, PHTF2, TNFRSF11B, USP47, PRKCD, TMEM94, DOCK4, DEPTOR, PHKA1, TNFAIP1, CTTNBP2NL, DLGAP2, TLK2, SUSD6, SOCS3, TCERG1, LRP12, PNRC2, NIPAL4, TULP4, METAP1, POU2F2, TMEM132D, MBNL1, CASP10, WNK1, ZNF236, MYCBP, ZCCHC3, FHDC1, GAS7, DEK, ZFP14, IGF2BP2, FOS, THRB, SASH1, BAG4, MTPN, RNF43, SRF, SIRT1, PROX1, XRN1, ADAMTS6, PCDHA6, ZFP36L1, SELENOI, RFTN2, INPP5A, XPO7, PCDHA1, GDPD1, ZZZ3, DIP2B, RASL10B, GPR137C, BPTF, GRM5, GIGYF1, USP15, ADCY1, CYP26B1, ARL1, YY1, GABRA4, DPP6, MKLN1, CREBZF, PCDHA4, FIGN, CHD1, FAM120C, MOSPD1, PALM2AKAP2, ESR1, SIN3B, DNAJA4, MAPK1IP1L, DLG2, ANAPC16, GNG2, ABL2, TBC1D9, GRIA2, CELSR3, NKX3-2, SLC10A7, PI4K2B, ZNF329, DUSP10, PAK4, LRP6, ZSWIM1, FHIP1A, E2F7, MOSPD2, TNF, KCNJ10, SLC35E1, DCAF16, RPS6KA3, ATP8B1, LNPK, HIC2, TBL1X, ZFHX4, LAMC1, CLASP1, MIDEAS, UBE2B, LBR, SLAIN2, SIX4, FGFR3, KPNB1, ZFAND6, MAB21L2, FLT1, NFATC2IP, LIN7C, ADAMTSL1, USP9X, RAD21, EML1, LPP, ANKFY1, FMR1, PITPNB, DORIP1, CAMSAP2, CREB1, LIF, DAZAP2, PNISR, BCL2, SACM1L, LMBRD2, GSKIP, ITGA3, ITGB8, TMX3, NR2C2, MEX3A, MIGA2, PDE11A, ROBO2, SLC7A11, CNOT1, RIMKLB, ETS1, SAMHD1, SENP1, ABI1, PRKAG2, ENTPD6, PRRC2C, PCDHA8, GABRA1, MEGF10, C1orf50, CNOT6L, SH2B3, RAP1B, TGFBR1, SP1, IGF2BP3, PALS1, TBC1D14, PKNOX2, GLIS3, PDXDC1, HYCC2, CYLD, SOX5, SLC26A9, PLPPR4, CCDC17, NRXN1, ANKRD13C, CRYBG3, HAND2, ENOX2, HCN1, SLC2A3, PICALM, KANK1, CAMSAP1, EPS15, DDX3X, DNAL1, UNKL, NEXMIF, PCDHB6, SEL1L, SECISBP2, KLF6, FOXK1, KLHL2, SLC9A8, OSBPL3, ATRNL1, TOGARAM1, GRIK3, TTBK1, YWHAG, SLC38A2, ARHGEF7, CAMTA2, EPB41L4B, LIN28B, ABTB2, PPARA, NCALD, FBXO45, S1PR1, FBXO11, DDIT4, FNBP4, SLITRK1, COL5A1, SLC26A4, CREBRF, TXNDC15, ANKRD50, UBE2J1, LMO1, ZDHHC3, CDX2, NIPBL, AP1S3, MEGF9, POM121C, MTX3, RALA, MAP1B, ZFP30, ZNF418, MARK1, RNF125, RUNX1, BNC2, GATA6, MED26, ZNF699, SLC18B1, KCNA1, SOS1, AKAP6, GRID1, MTCL1, ATXN1, SLC25A53, RCOR1, KCNMA1, SS18L1, PODXL, MPP7, SRSF7, PCDHA3, RBAK, DOCK7, MAP3K10, WDR37, PABIR2, SPRY4, IPO5, PHC3, AK3, SLC25A25, HOXD1, LRRC8D, NR6A1, ZNF292, CPNE2, NOTCH2, NPTXR, GNB4, ZMYND11, UBE2W, RAD23B, PPP1R12B, MBOAT2, UBP1, PDIK1L, HIPK2, USP42, RBM47, MB21D2, ZNF440, PKN2, AFAP1, JAZF1, RAI1, TMEM64, ADAMTS5, DUSP5, PCDHA10, TRIM2, ZBTB41, BHLHE40, MSI1, HEPHL1, ACVR2A, MTMR10, RNF145, PDCD6IP, TTC39A, RANBP3, RALGAPB, DDX3Y, ZNF280B, FHIP1B, CACNA2D2, HOXB8, TNRC6B, SPTY2D1, ZNF527, TIMP3, NCOA2, TNS3, HSPA5, FKBP1A, HECW2, YOD1, RSPO2, EVI2A, ERI1, SETX, PKP2, EEIG1, WDR82, ARL3, SERTAD2, TBC1D1, CAMK2G, ADCY9, TRNP1, ZNF594, IQSEC2, DNAJC21, BMF, BLTP3A, TAB3, CDKL2, EGR3, YTHDF2, PCSK1, CCNJ, TRPM3, PRDM4, ELN, PTBP2, MCC, TNPO1, LIN28A, NAALADL2, HCN2, SLC35F1, CBFA2T3, MAEA, KHSRP, NPTN, NMT1, YTHDC2, CSNK1G1, PAK5, PURB, BAIAP2, SEMA4G, EMSY, PGR, PTPN9, FBXO33, NUS1, PPP3R1, PRDM1, ANO1, KIAA1549L, UBE3C, CUL3, PLPP3, PDE10A, PI4K2A, ATG2B, PJA2, CAMKK1, POM121, FBXO34, BRWD1, ATP2B1, PHOX2B, BCL9, LGALSL

Column: 1471-2164-15-47-S7.xls-miR-378-Target_gene
Genes (91): WNT10A, GSDMC, DLAT, TBL1XR1, FKBP5, MNT, NEUROD1, IGF1R, RNF144B, ARRDC2, MED19, BMP2, QSER1, XPO5, SLC30A8, FZD5, IQSEC2, RBM14, FRMPD4, LENG9, NHSL3, C6orf89, FOXG1, RCC2, RIT1, CALN1, PDIK1L, TLK2, SRSF10, SOX7, H3-3B, ANKRD52, NUFIP2, HDAC4, DACT1, MAPK1, NEK4, DBT, MRTFB, ELFN2, SPIN3, MEF2D, MAFG, ENAH, RIMS4, MPHOSPH8, KSR1, AAK1, DCX, RRP1B, UBE2W, CSNK1G2, TOB2, TSPAN17, SPOPL, CDC40, GRB2, TMEM129, ZDHHC9, PSD3, MED12L, PLAGL2, LBX2, C1orf21, WDR37, PAPOLA, DDX3X, SAR1A, COQ10B, CACNA2D4, KPNA6, CLOCK, MTF1, DCAF12, SDAD1, NFX1, PURB, TENT4B, SPEM2, RALGAPB, GRSF1, CBX1, SLC38A1, IPO9, SARM1, RPL23A, MAPK1IP1L, BMP8B, METTL4, KCND1, CBL

Column: 1471-2164-15-47-S7.xls-miR-320a-Target_gene
Genes (409): TNKS2, KLF13, HEY1, ARPC5, TRAPPC8, CEP68, RIMS4, SMARCE1, SERBP1, CYTH3, PRKG1, ARFIP1, CYRIB, ARMCX2, OTUD7B, ST7, SUPT16H, DLGAP4, PCGF3, ONECUT1, TOMM70, TPD52, PPP1R11, WNK1, CYBRD1, LIMCH1, PDS5A, EFS, SMARCC1, FOXQ1, PPP2R5B, ZNF516, ARPP19, SORBS2, PAK5, MLLT3, VKORC1L1, PRKAG2, GOT2, GLIS3, CALD1, FZD3, MTDH, SUSD6, AP3M1, DNAJA2, H3-3B, EMILIN2, ESRRG, YWHAE, STAG2, MOB3B, S1PR1, PPP1R3F, HOXA10, MGRN1, SIAH2, APBA2, GID4, CLASP2, GOLGA1, EIF5A2, NABP1, CHFR, ASH2L, EYA4, LRRC4, SYT11, ACVR2B, KDSR, ECPAS, PURB, VPS37B, ETV1, HAS3, CPEB3, NALF1, NAA40, MSANTD4, ULK1, HIPK2, GRB2, LIN7C, GABPB2, SASH1, HNRNPC, ADGRL1, FKBP5, IL6R, KCNS3, TWF1, USP46, PCSK1, PPIL2, PUS7, PPP1CB, IGF2BP3, PTPRB, RBM24, GXYLT1, CHGA, GPBP1, CNBP, MMP16, CNOT6L, RASA1, CAPRIN1, TGFBR1, PPP1R16B, NR3C1, GNS, DIXDC1, CALM3, RAP2B, DCAF12, RSU1, EPN2, MAPK8IP3, GTPBP2, NCDN, PHF20L1, MYO10, RGS9BP, TNFRSF21, OSBPL3, NSMF, ANKH, CDH20, FAM117B, MYH10, OLA1, SCOC, MEX3D, YWHAZ, PPP2R2C, NPAS2, MIDEAS, BAHD1, SPRED2, HS6ST1, MAPK1IP1L, SYNGR2, USP44, TMEM64, AK2, RNF150, NRK, IGF1, HNRNPF, KITLG, MAX, YWHAQ, ZIC3, DCUN1D4, RAP1A, NIPA1, SPTLC2, VIM, DIP2C, DCP1A, SPCS2, RAD23B, TFCP2L1, ATL3, BICDL2, CMPK1, ZNF652, XPO1, HDAC4, FBXW7, ARL4A, KIF26A, PAN3, GMFB, DPYSL3, CREBRF, TRIM36, AIF1L, SHB, MED21, CPEB1, HSPA4, ZBTB33, CRK, GPR107, IFT57, YES1, BMI1, TBX2, MAT2A, HLTF, NUFIP2, TRAF7, B4GALT6, DMD, SREK1IP1, WDR1, MIER3, MYT1L, ARHGAP26, ADIPOR1, NRN1, KCMF1, PCSK7, KIAA1549, AUTS2, CLCN5, POLE4, RAC1, WTAP, FLRT3, TIAM1, DLG1, SMG7, GSPT2, ARL5A, ANKFY1, PDCD4, CYTH1, NPC1, TMEM47, SGCB, SPOPL, CKAP5, SALL2, INSM1, NEXMIF, LAMP1, DBN1, TMCC1, PER2, FIGN, ATP13A3, FAM120C, TSC22D4, MYRF, GOLGA3, PIGK, SEMA3A, RBBP6, TCEA1, MEGF11, SLITRK3, MINDY2, FHIP2A, PAIP2B, SS18, CCNL2, PCGF5, LNPK, MEIS2, ELL2, NKX2-4, PHTF2, SLC5A3, PRKAR1A, SMAP2, PYGO2, PGR, SIN3A, CXCL14, RXRA, COPS2, TMEM106B, KCTD9, CDKN1C, AGFG1, TNRC6B, HS2ST1, ZMYM4, PTBP3, ZNF3, FOXO3, NR2C2, BCAT1, PBX3, QSOX2, CNOT7, EPB41L4B, FLNC, ACAP2, PRRG1, DLG2, E2F3, WARS2, STK24, CDK13, MZT1, CDH2, SLC6A8, PPM1H, BAK1, SOX4, SDHC, SHMT1, CBL, ETS2, LHFPL3, DAZAP1, LRRTM1, ENPEP, RAD21, MAP1LC3B, TNPO1, KLHL36, LRP6, SH2D4B, CNOT4, HIVEP2, RELL1, NAP1L5, MKLN1, TSC22D3, SP1, MEX3A, OXSR1, HELZ, CACNA1C, TNKS, PCSK6, SATB2, ATP11A, KRIT1, E2F1, SOBP, RAD9A, CLASP1, FANCF, RTKN2, MDK, TLK2, TGFBR2, CSNK1E, TSPYL5, RIMKLA, SRSF7, DHDDS, NRP1, TFAP2C, CD99L2, MOB3C, CCND2, KDM7A, CPD, UBE2Z, HIPK3, PLK3, DESI2, PRPS1, SELENON, LMO3, PDE12, TFAP2B, TANC1, PLCG1, SKAP2, ZMIZ1, PTEN, NONO, PHF8, BANP, ERMN, EREG, UNC5A, SNTB1, DNER, ABCC5, VPS39, RUSF1, RHOBTB1, FXR1, PIK3R1, ALG9, EIF2B1, EVI5, USP14, ANKRD13A, ZFHX4, ATP6V1A, RAP2C, TAMALIN, SPTSSA, GMCL1, ING5, SUZ12, TSHZ3, CTSB, MAPK1, GHITM, F13A1, CALN1, HACD3, RPL15, BHLHE22, PHOX2B, ATRX, MRFAP1, PLAG1, TLL2, MTMR12, IGF1R, LPIN3, MRPS25, ARHGEF39, MAGI1, YIPF5, PARD6B, PDE4D, C21orf91

Column: 1471-2164-15-47-S7.xls-miR-193a-Target_gene
Genes (82): OTUD5, ANKS1A, PFKFB2, ASPRV1, IPPK, MBD6, SYT11, BCL11B, WIZ, FADS1, NOVA1, RAP2A, EBF3, CEP57, SLC7A1, GATAD2B, NUAK1, SRSF10, UBE2D2, ZNF385C, XPO4, ZNF827, KMT2A, HIC2, GOLGA8G, PCDH10, RHEX, COL1A1, OLA1, MYO1D, TSC22D2, CREB3L1, ZMYM4, MEAF6, GOLGA8A, DACT3, TNFRSF19, FIGNL2, METTL8, SLC22A3, MLLT10, ACVR1, ASIC2, CDK14, TCF15, MYO5A, GOLGA8B, CNTN2, PSMF1, BMF, RUNX1T1, HSPB6, RDH11, TRPC5, MMP16, ARK2N, DSCAML1, ANGEL1, CYGB, ZNF830, BLTP2, CUL3, GOLGA6B, GBA2, ELMOD3, GABBR2, NETO2, SRSF6, CHST14, EEF1A1, FAM107A, NEGR1, PIP4K2B, POLDIP2, IPO8, ITSN1, AJUBA, NTRK2, SENP1, SLC4A10, GOLGA6A, GRIK3

Column: 1471-2164-15-47-S7.xls-miR-423-5p-Target_gene
Genes (98): OPRD1, BICDL1, ZBTB7B, DLGAP4, CREBZF, ARK2C, ANKRD52, SRM, PITPNM2, ERF, PDE1B, SHANK3, PDAP1, CASP2, ZNF580, SLC20A2, PA2G4, CDC42SE1, TNRC6B, RGS14, SRF, ZNRF1, THTPA, NAV1, ZNF609, ELMOD3, SMARCD1, RASL10B, ENC1, MAP7D1, TMEM41A, SNED1, GLP1R, VGF, THBS3, CORO2B, ATG13, SHC1, MRAS, KLHL3, PBX2, FOXP4, TEF, TSPAN3, DOLPP1, NBEAL2, AMBRA1, SLC2A4, ARB2A, GRIK3, EFNA3, OSBP2, CYP4F22, NACC1, HDDC3, RAD23A, STK32B, SOX12, HIC2, MGLL, FBRS, CACNA2D2, GRHL2, G3BP2, SUPT3H, MYO1D, BAP1, ADISSP, NNAT, ATP8B2, PER1, GLIPR2, ZNF212, BACH2, DVL3, PKIA, MAP1LC3A, DMWD, AK1, CNTN2, N4BP3, NDST1, SYVN1, AGAP2, GNAI2, BMF, RIMS4, CNBP, COL8A2, BCORL1, USF2, AP2M1, FAM222B, MYBL2, ZMYM4, DDX6, MXD4, PDZK1IP1

Column: 1471-2164-15-47-S7.xls-miR-195-Target_gene
Genes (47): GGT7, DCBLD2, ADPRH, RBM4, PDP2, SENP1, PEX5, GRAMD4, SOCS5, LPIN2, PAPOLB, SPOCK1, ZBTB4, ANKRD50, HAVCR2, VASH1, PPT2, HES7, ATP2B3, RAB1B, SPRYD4, RIMS4, DLG3, DNAJB12, PER1, CSTPP1, TBX5, AP2M1, LURAP1, DDX6, WASF2, CLCN3, ZNF740, EFNA3, FAM53C, ARL6IP1, ARHGEF11, SLC4A1, RASGRP2, SACK1A, FHL1, KCNK3, ARHGDIB, U2SURP, SCN3B, MCFD2, USP38

Column: 1471-2164-15-47-S7.xls-miR-103-Target_gene
Genes (460): VPS4A, GPATCH8, TNPO1, ANO3, AQP11, EIF1AX, BTLA, WNK1, FBXO10, USF3, FAF2, RPGRIP1L, OGT, SDCBP, DYRK2, EOMES, ENTREP3, VCP, DKK1, SNX3, KRTAP4-4, ERLIN1, RAI14, HCFC1, CELSR2, GRIA4, BCL2L13, MFN2, GREM2, TULP4, PDE4D, LONRF3, CSNK1G2, CDK12, TGFBR2, KLHL18, NUFIP2, SIX4, LANCL3, PRMT8, ZC3H12B, ACVR2B, MED26, VAMP8, MTMR4, SINHCAF, TGIF2, COBLL1, NRIP1, MEF2D, VOPP1, TMEM121B, CNNM2, BTRC, BACH2, SLC71A2, RNF125, AMOT, UBL3, ZNF711, FOXJ3, TLK1, FBXL18, DCUN1D4, FLOT2, CDC27, WNT3A, SMARCE1, ANKFY1, CLASRP, ENSA, EN2, CREB5, KCNC4, CTNND1, CD164L2, AGPAT1, PHF20, GIT2, SLITRK3, STRIP1, TGM3, JOSD1, KIF23, EXOC5, KPNA3, GGA3, N4BP1, TNRC6B, FGF7, PRKAB2, UPF2, GNPNAT1, RAN, NUAK1, CUL4A, ZNF654, CDK5R1, EFNB2, SLAIN2, ST13, ZCCHC2, TRIM26, CCNJ, PLCB1, NKTR, ATP1B2, RAB11FIP2, ZBTB34, ICE1, ARHGAP5, DDX18, G3BP2, CLIP1, LRP2, ATXN7L1, RUNX1T1, LIN28A, MYNN, KRTAP11-1, PPP6R2, TDG, ITSN1, COPS2, HIC2, IRS2, ARHGAP17, ST8SIA4, SUN2, VCF1, AMMECR1, HLF, ADGRA2, SPTBN4, PPP3R1, FCHSD1, TGFBR3, BCL11A, DSEL, GALNT7, ASH1L, ATL2, FAM117B, SPRY3, RAB1B, SLC35A3, ESR1, IPO9, AGO1, SCAMP5, PHF5A, AFF4, AP3M1, DCP1A, PALM2AKAP2, NREP, DLL1, TPD52, MBNL1, NOVA1, PEG10, KIAA0232, ZNRF2, SRGAP1, PSMF1, FRYL, DUS1L, HTR4, ADGRB3, SH2D2A, KPNA4, SYT10, ST8SIA3, TWF1, CRELD1, SSH2, CAPZA2, SATB2, RBM24, WNT16, LRP1, PPP4R3B, LRRC8D, ZC3H12C, CEP85L, RASL12, PRKCE, DCLK1, CCDC178, KANK4, CDK14, AK2, GLUD1, LCOR, FOXJ2, KIF3B, CD207, BLMH, PDE3B, MYBL1, CC2D1B, FSTL4, IGSF9B, CDK6, CPEB3, NECTIN1, HIGD1A, HERC2, RTKN2, TSPAN9, POLDIP2, NR2C2, HIPK2, ARL8A, ANK1, DLG5, NAA15, ETNK1, SLC35G1, EVA1A, ZNRF3, CCNE1, SLC20A2, RGS4, APBA1, GABRB1, ATP13A3, AKAP13, KY, PTH, SUZ12, CAB39, HELZ, OTUD4, SIK2, FAM81A, JAKMIP2, HACD2, KIF21A, VAMP1, ZBTB39, CDC14A, SLITRK1, SLN, PLAG1, TARDBP, CLOCK, PITPNA, UBR3, TMEM47, NF1, SPTBN1, TFCP2L1, AXIN2, MIGA1, IGSF3, UBE4A, FEM1C, TMEM25, GABRG2, KLF4, RC3H1, DCAF10, MGA, NEDD9, HNRNPA2B1, PIK3R1, FURIN, PDCD10, SLC2A13, NTRK2, GNAI3, PACSIN1, FAM219A, BCLAF3, KCMF1, GSTCD, UMOD, DCBLD2, SYT6, UBE2J1, BTG2, PHYHIPL, LATS2, ADD2, MMP24, YAF2, CNTNAP1, EIF4B, NFIA, FOXP1, BDNF, SLC8A2, ZBTB8A, ZDHHC3, KIF5A, PCGF5, IRF2BP2, RFWD3, PRRT2, SH3GL2, CDV3, RNF19A, FNBP1L, CREBRF, SNCG, SYT2, ARIH2, ZNF449, CAMK2G, WASHC4, HACD3, DCAF5, SLC12A6, CLCN5, PELI2, SLC5A3, USP47, LRP1B, VAV3, GALNT17, ST3GAL2, CCDC6, MAF1, PCGF2, EIF5, ABCF2, TMEM35A, THY1, UBE2R2, KIF5C, PCARE, ZKSCAN1, CHD2, SYDE2, CACNA1C, NFIB, CHRM1, GNS, ARMC1, CDC23, MECP2, HMGA1, CAMKK1, SH3BP4, YTHDC1, ANK3, GK, CARM1, RASSF5, IHH, TMEM250, PRKG1, USP42, SYNDIG1, KPNA1, BAZ2B, NDEL1, NAV2, RNMT, CHD1, PI4KB, SCAF11, EBF1, PPP6C, CDK8, ADCYAP1, NUP50, ARNT, GPC6, PCDH17, MAML1, SEMA6A, NOTCH2, FZD4, SNRK, SLC26A7, PLEKHA1, FBXW7, SVEP1, RSPO3, SCN2A, HSDL1, AGO4, CORO2B, SOWAHC, BCL2L2, SNX30, CACNA2D1, TSPAN5, SIPA1L2, ACTG1, GOPC, RAP2C, TBKBP1, ZFPM2, TMEM184B, THRB, RIMS3, RPS6KA3, DLG4, PPIP5K2, AGFG1, ACTR2, MYH9, RNF38, FERMT2, BAZ2A, TMEM260, APPL1, VAMP4, POGLUT1, NEK10, MTF1, HAPSTR1, RCAN1, ZC3H7B, WNT4, NAV1, ANKRD52, KDM7A, MAP4, SUFU, RAB15, SALL1, DICER1, HTT, SCN1A, SOS1, ADAMTSL3, ETV6, PURB, YWHAH, TNS3, ZHX3, BSDC1, PLEKHF2, ABL2, ABHD2, PPP2R5C, AJUBA, CNOT6L, ZBTB10, DISC1, C2CD5, RAB11FIP4, CHIC1, SCML4, NMT2, TENT4B, LRRC55, SUSD6, UBE2W, PAG1, VCL, NPAS2, TLE4, PER3, CHD6, WASF3

Column: 1471-2164-15-47-S7.xls-miR-122-Target_gene
Genes (121): ESR1, MEF2D, BAGE3, PIP4K2A, PLXNA2, SNX6, ARFGEF1, IL1RN, GATAD2B, MAP3K12, POMT2, IGSF5, TRPS1, BRWD1, FOXP2, CDC42BPB, PXMP4, FOXO3, RABL6, NPEPPS, FKBP5, USP53, TBC1D10B, SESN2, NT5C3A, CCNG1, SLC52A2, GRAMD2B, GPR107, ST6GALNAC4, FGF1, PAPOLA, SLC25A34, ZBTB41, GALNT17, CD320, HNRNPU, FOXK2, OTUD7B, PKM, MAF1, GYS1, RBM47, SPRY2, DUSP4, ZC3H10, PRKRA, POGLUT3, RFXAP, DUSP2, HIF3A, GNPDA2, MICU3, MMGT1, MIPOL1, FUNDC2, PHF19, EPO, LRP10, RASSF5, HECTD3, ALDOA, NFAT5, DLG2, CTDNEP1, NICN1, CLIC4, RAP1GAP2, CTDSPL, PTPRB, SENP1, LMNB2, CTNND2, CALM3, IHH, NDRG3, CUX1, MOSPD1, PDK4, GIT1, GALNT1, P4HA1, GRHL2, SMYD4, FAM219A, GNPDA1, BRPF1, TEAD3, BACH2, CS, CBL, SLC12A6, AGO1, DICER1, OCLN, PLAG1, CCDC97, USP46, PEG10, MBNL1, SOX11, CCDC6, CANX, RALGPS1, BHLHE41, GREM2, G3BP2, RIMS1, ATP13A2, NOL4L, MINK1, NEGR1, G6PC1, CLIC5, SLC41A1, ANKRD13C, LAMC1, ARK2C, G6PC3, UBE2G1, ADGRB2

Column: 1471-2164-15-47-S7.xls-miR-2320-Target_gene
Genes (676): RNF139, SLC12A6, SLC49A4, CNN3, ESYT1, PBX1, ABCB10, TTL, PKD2, PLPPR4, DCAF10, FRS2, ETS1, ANKS3, ATXN7L3, LAMC1, TTC39C, LMTK3, MPHOSPH8, PTPN9, ARL10, RNF41, PKN2, SMAD4, LRP6, ASPH, SLC9A9, ZNF280B, PODXL, MAL2, KIF5B, GAD2, NIPA1, RAB10, ASH1L, GALNT10, MTMR12, CYB5D1, CILK1, PRDM16, CMTM7, PBOV1, RORC, RAB23, NUDT4, TRIM16, ADRA2A, SENP2, STARD7, MAPK4, UCK2, LRRC4, ATP6V1B2, ANGEL1, SUSD6, PNPLA2, USF3, IGF1, PGGT1B, TANC2, TMEM86A, PKD1, PLEKHA3, AGFG2, PCLO, TAC4, KHNYN, PABPC1L2A, ADCY6, SOX6, SLC1A2, TNRC6B, SEC62, MYO16, LRRC1, ESYT2, RIMBP2, NCS1, ANKRD52, FCHO2, RIMS3, SLITRK3, CDHR1, PPP1R12C, CTDSP1, SYT4, AUTS2, GALNT2, CRB1, TSHZ1, CPSF4, RIC3, CELSR2, CDK5R1, KCTD2, AJAP1, GGA2, SMPD3, SYNGAP1, NFIX, FBXO44, CTSB, NEFL, MAP3K3, PCDH17, SPEN, VAT1, CIC, KDM7A, MOB1B, OSBPL10, ELFN2, GPM6A, BTBD7, SAMD12, SLC16A9, KMT2A, AGPAT5, TMEM170B, JAK1, SLITRK2, MFAP3L, SLC26A8, MEST, DDAH1, TSC22D2, RNF125, SOS1, N4BP3, PTK2, PLA2G15, HSPA2, OGDH, KPNA4, STK38L, PCDH7, BSDC1, EML4, SNX16, HELZ, CHST1, PRRC2C, GRAMD2A, PRPF3, TMEM184C, LCORL, UBE2G1, MAML1, THSD7B, CHIC1, AGGF1, FOXQ1, ITPR1, SLC1A1, DHCR24, CABLES1, SLC30A8, VSX2, GARRE1, FBXO27, PLAGL1, CLCN5, MGAT4A, MINAR1, PLCB4, B4GALT2, SCYL3, FAM217B, PDCD6, SNX30, EFNA1, PDXP, GBA2, FAM133A, UBE4A, EXOC8, SLC19A1, PRC1, GSG1, ELL, AR, IL16, PHC3, TP73, CABP7, CDC42BPG, STEAP3, TRIB3, LRCH4, RUSC1, BRPF3, PLXNA1, ALDH5A1, PLEKHO2, SYNGR2, XPOT, PLSCR3, CACNB1, KCTD16, PTPRF, CX3CL1, ADRA1D, IPPK, TUB, PAG1, SLC39A10, LYPD6, SLC44A2, EFHD1, SLC35A1, C1orf21, GDAP1L1, EPHA4, CNP, RAB15, RGS14, ATP2B4, HSPB7, SLF2, DTX4, ZDHHC17, NLGN4X, PTBP1, HOOK3, SHC1, MED29, OSBPL8, TNS3, TSC1, SLC30A3, ZC3HAV1, CPEB1, RHBDD2, RAB11FIP1, RNF169, SPRYD3, KCNK3, CNTN2, GRHL2, CDV3, CTNND1, JARID2, VPS37B, SCD, SPTBN1, SPIN1, CAPN5, TMEM184B, RBM14, UNC5A, RETREG3, IRAG1, IGF2BP1, PLPP7, REEP2, NHSL3, UBE2V2, CAPNS1, CNOT8, NAIF1, IL11, HSD17B10, ALAD, RNF183, VCP, NXF1, ZSCAN22, ARPP19, TRIM67, LIFR, SBNO2, CLVS1, RANBP10, CCDC88C, PRRG1, SMCO4, LNX2, TPM1, RGL1, STK10, ANKRD50, AMER1, NIPBL, CDC50A, KLHDC8B, RHOG, EAF1, KPNB1, AFAP1L1, SLAIN1, MIEF2, PDE1B, YPEL2, SEMA6A, SELENOI, KRTAP9-9, PIP4P1, NAP1L5, ESRP2, LCP1, SUOX, SLC35E4, ABHD4, CSRNP2, PDAP1, SMURF1, NAP1L1, BACH2, FILIP1, TBC1D1, AP2B1, CADM1, NCK2, ANKRD6, NEXMIF, PSKH1, ONECUT2, NMT1, ALK, CBX1, ABI2, RNF40, LDLRAD4, PAK1, PPP1R12A, CTDSP2, RHPN2, ATG9A, SKI, ATP10B, TGFBR1, C9orf72, GNE, SMC1A, USP34, MAST3, SYVN1, NHLH2, TBC1D13, PRRT3, FBXW7, SERTAD2, PAPPA, MXD4, POLR3G, BCL2, SLC6A6, PDSS1, ZFHX4, TSPAN7, RAPGEF4, TMEM79, SLC9A2, SRF, VANGL2, TOMM70, SCAMP3, MLANA, PICALM, TRIM9, APPL1, ARHGAP27, RPS6KA4, SOCS5, SRSF2, TEX2, ERP44, APBA3, UBP1, SHANK2, YIPF4, RTN3, MAP2K1, POLR2D, PHF3, NAP1L3, RDH10, PHF21A, BLTP3A, SEC14L2, FBXO38, SYPL2, HECA, YES1, VAMP3, DLG3, ZNF592, TLE4, TES, OTP, PRKD1, UBXN8, PFN2, PITPNA, ASB1, EID1, GMFB, E2F6, SLC12A5, AMPD2, UBE2K, PLPBP, CALCB, UNC13B, FAM131A, TMEM198, ATRN, FOXRED1, CC2D1B, PAFAH1B1, SCN2B, PHF20L1, USP31, TACC1, MSRB3, TLL1, OPCML, PDXDC1, ADGRB3, TBP, MAPK1IP1L, TMEM50B, ZHX3, XPO4, PTDSS1, TEAD3, RBM24, PRKCB, MMAB, TBL1XR1, COA4, ELMO2, ZFAND5, RNF38, PRKCE, NAPEPLD, B4GALT1, GSE1, MFHAS1, PAK2, HNRNPA3, IGSF11, RAD50, SORT1, FAM81A, HERPUD2, SNX17, OVOL1, MINDY2, NUDCD3, USP36, ZNF385A, FBXO10, ZNF697, DLAT, KLHL6, EFNB1, LMAN2L, OTX1, HIVEP3, IRS1, ZSCAN2, PALM2AKAP2, SLC24A4, INTS6, ANKRD27, ZBTB44, RUNX2, BICRAL, CHST10, PLCXD3, PAN3, REV1, ANKH, ARHGAP19, CTNS, CPSF6, TGM2, CEACAM1, DEUP1, JADE2, PACSIN1, NKAPD1, CNKSR1, CNNM3, CNOT6, TRAPPC10, NRSN1, RAPGEF5, APH1B, SPAST, STK32B, NANOS1, MIDEAS, CTDSPL, PGAP1, SLAIN2, COBL, SMG5, STK3, TMEM63C, ESRRG, NDST1, MARCKS, CERS6, USP14, ZNF25, SESN1, CLEC3B, SLC16A7, EEF1E1, COL4A6, SYNC, CLOCK, SRSF11, MBNL1, ABCA1, MTOR, GCNT1, CSRNP1, SH3BP5, MCL1, ZFP14, TNPO3, RFX4, TBL1X, SP6, OXSR1, MYADM, GRK6, WRNIP1, PPP2CA, TSKU, JAZF1, ZMYM2, PDZD2, AHCYL2, FAM177A1, BLTP2, BAGE3, CACNA1C, EIF6, NADK2, FAM234A, KTI12, INSIG2, ICA1, DGCR2, TAOK2, PTGER3, ZMPSTE24, PAQR7, TCF12, CACUL1, ARHGAP24, TSHZ3, FMR1, DCX, PJVK, CYRIB, OR51E2, DIPK2A, TMEM47, NR3C2, FOXO1, GNG4, MCMBP, WTIP, PRIMA1, SLC2A13, DCAKD, GCLM, ST6GAL1, ARHGAP6, RUBCN, CPD, PHACTR2, AP3M1, PABPC1L2B, AKIRIN1, CEMIP, ZNF445, SHANK3, ZNF783, MGAT4B, FNTB, FURIN, TRIM32, SP1, ARK2C, SNX27, SHROOM4, TMEM150A, PRRG3, ZBTB4, EGR1, RNF144A, GRAMD2B, MZT1, MED1, ABCB8, RPS6KA3, PEX19, GRK3, SS18, CRKL, GRIN2D, RAPH1, UBFD1, CXCL12, KCNK10, AP4E1, AFF1, ASB5, NUFIP2, GNG12, RHOBTB1, PHACTR4, SMIM3, ARHGEF18, L3MBTL3, SLC25A42, SPATS2, MACROD2, TRIP10, BASP1, OTUD3, RNF2, SREK1IP1, ERLIN1, EI24, PDE4D, TMPO, ALG9, NAA30, SLC7A1, SLC34A2, MLXIP, FAM53C, RAB8A, LNPK, TCF4, SIN3B, SFPQ, GALNT16, MYCBP, PPP2R5C, CDIPT, TOMM22, SNX29, TLE5, ANKRD13C, FOXO4, ZDHHC9, GCC1, CPNE5, TBC1D4, MYRIP, ESS2, BCR, CYB561D1, ECE2, PPM1G, FLT4, ARHGDIA, ABR, PRPF40A, PPIF, TCF7L2, ATXN1, AKAP12, COPS7A, ZHX1, CRTAP, ABL1, DDX3X
